Paper: PMC9351246
Source: Rummagene, which extracts columns of genes from supplementary tables. Genes are given as human symbols even where the study used another organism, and not in the table's order.

Column: 41065_2022_Article_243.nxml--Classification
Caption: excreted via the kidney and one-third via the intestine [5]. Among them, HPRT and PRS**1**  Susceptibility Genes of HUA and GoutHPRT1PRS1ALDH16A1SLC22A11URAT1OAT10GLUT9ABCG2MRP4OAT1OAT3NPT1NPT4NPT5SLC2A12PDZK1GKRPPolycytin-2MCT9CARMIL1SecretagoginTHP
Genes (17): ABCC4, ALDH16A1, CARMIL1, GCKR, PKD2, PRPS1, SCGN, SLC16A9, SLC17A1, SLC17A3, SLC17A4, SLC22A12, SLC22A13, SLC22A6, SLC22A8, SLC2A9, UMOD

Column: 41065_2022_Article_243.nxml--Gene_name
Genes (16): ABCC4, ABCG2, ALDH16A1, CARMIL1, GCKR, HPRT1, PDZK1, SLC16A9, SLC17A1, SLC17A3, SLC22A11, SLC22A12, SLC22A13, SLC22A8, SLC2A12, UMOD
